Paper: PMC12687764
Source: Rummagene, which extracts columns of genes from supplementary tables. Genes are given as human symbols even where the study used another organism, and not in the table's order.

Column: supplementary_table_1.xlsx-T1DM-Unnamed_3
Genes (149): TMF1 ATP5ME ERI3 PIGP ATP13A1 SLC12A6 CD164 AKR1C2 NPM3 PIR RFWD3 ITPR3 GRIK2 A2M ITGA1 SEC13 EPSTI1 NUP98 PRRC2C CS PARD3B HES1 RTN3 CPT1A NONO VPS33A FGFR1 PNKP ARHGEF4 MKS1 SCN8A HNRNPA2B1 POMT2 DCP1B MASTL RAPGEF5 CD83 TBC1D16 USP54 DDX11 KRT81 PTPRG RBM26 PFKFB4 STRIP2 NT5C3B GAS7 SLIT2 MED13 PDE4D DNAJC3 ISM2 ATF7IP ZNF267 HGD SAP130 KAT6B PRB4 PIP5K1A SMARCC1 GPT2 BBX ST14 JCAD RACGAP1 ARRDC3 SIGMAR1 ADGRV1 OCA2 OSBPL9 IL13RA1 RAPH1 RASSF8 CAPRIN1 RBCK1 CDC42BPB ATP9A PLEKHG5 GRIK5 FIBP MYBL2 ZP3 KRT8 ADGRA3 POMZP3 MAST2 MAP1A FBXO24 CRKL CSNK1E PXYLP1 HNRNPA1 SAMD8 XPO7 SMIM19 CSRNP2 ARHGAP10 DLG2 SOBP RNF10 ASTN2 WWC2 YWHAG FDXR CEP95 PPWD1 SHROOM2 KIF2C DLG1 GUSB F2RL1 LRP1B RALGAPA2 STX1A UCHL1 ERBB2 NRF1 ENAH SLC4A5 NSD2 TNRC6B BNC2 CUL2 ANKRD46 QSER1 PPM1F VN1R1 ABCA3 DOP1B KIF1B DDX5 TRIM37 SORT1 MPPED2 PLAAT3 CRLF3 DAD1 NRDC NCOA7 SBNO1 S100A11 TRIM62 AKR1C1 PRKDC FGGY CAMK1 NOL12 CEP250 VGLL3

Column: supplementary_table_1.xlsx-T2DM-Unnamed_3
Genes (215): BIRC6 TTC17 IGF1R XPO7 DNA2 TRIP11 RPL23 GLIS3 B2M GLS KCNT2 ATM CHEK2 MARCHF6 PHC3 WSB1 RASA2 IFI6 GOLIM4 DOCK4 ABR CSE1L BPTF IFI27 UBP1 PFKFB2 LNX2 PHF20 STIL MKLN1 ARHGEF12 TCP11L2 XPO4 NUP133 UBA6 LMBRD1 CDH8 SYN1 PRKACB CLCC1 PDE4D SPG7 VPS13B CRTC3 DNAJC11 QSER1 CLDN4 PPP1CB SLAMF6 RBL1 MCRS1 SCRIB HIPK3 RAB18 PCDHA9 LSAMP TMEM116 NUDC RNF138 GNAI2 USP3 ALMS1 OPTN NDC1 MAPRE2 ZNF91 C2CD3 RPL11 DYNLL1 TPD52L1 DNAH11 CBFA2T2 PRRC2C USP34 CCDC22 AHNAK MCTP2 MAPK8 DROSHA GNB4 EIF2A FBXW12 TBC1D31 C2orf76 MTMR1 OAZ1 FAM8A1 EIF3I GAPVD1 RPS6KA3 CNOT4 PTPN4 OGDH SIN3A DLGAP5 MND1 C3 MAP4K5 TOP2B MEMO1 UBAP2 APEH RSL1D1 RMDN2 UQCRC2 ADGRL3 ADSL CABIN1 KRT5 FLACC1 ERBIN AKAP7 ANAPC5 MLLT3 FOXP2 ZNF532 GFI1B DENND4C YWHAE BANP DSTYK TM9SF2 ESRRG ANXA1 ASAP1 TBCD SOX6 R3HDM2 PPP6R2 SLC38A1 ATF7IP2 DNAJA1 SYT15 VPS13A MX1 ALG8 LNPK UBE2K USP18 KHDRBS1 XPO6 PKD1L1 INCENP FAM193A VWCE FRMD3 CACTIN NRCAM GXYLT2 RBM5 PSD3 ANXA6 CDK7 ARHGAP10 RACGAP1 SPATS2L NLGN4Y B4GALT5 FBXW7 DLG2 PARP9 JAK3 PHACTR4 ROBO2 SIK3 FNIP2 ASPH L3MBTL2 CAPRIN1 AGFG1 SYNE1 MCTP1 SANBR LAP3 MBNL3 GTPBP10 SLC9A8 LOXL1 PNPT1 NUP153 PSME4 CNOT9 OAS3 CFAP44 SMAD9 ATXN2 PABPC1 RSPRY1 NUP88 CELSR1 FTO VPS13C CNOT6 CA5B CNN2 IPO9 CCDC171 SHOC2 CDC27 TRIO AXIN1 GSAP CDYL RPS21 CLSPN TXNRD3 CYFIP2 SLC29A1 EMSY MATR3 LTA4H COBLL1 CHD9 PAPOLA PITPNB

Column: supplementary_table_1.xlsx-DFU-Unnamed_3
Genes (29): RAB4A TPX2 COL1A2 PPWD1 SP100 MACROH2A1 VDAC2 SRSF3 ADAM22 ZNF143 PLXND1 LIMS1 THAP4 NSD2 LARP1 PTPRA DNAJC3 GRAMD1B DCAF17 ZNF544 ATM ULK2 MYO9B CCZ1B PRKDC COL3A1 RBM6 SKA3 IFI16

Column: supplementary_table_1.xlsx-DKD-Unnamed_3
Genes (12): B4GALT2 LARP1B NPRL3 ACTR2 GNB4 TAOK1 SETD3 FBXW12 TRPM7 NUP98 GDI2 CEP250

Column: supplementary_table_1.xlsx-GDM-Unnamed_3
Genes (43): TMEM116 RASSF8 BMPR2 EXOC6B SLC30A9 FN1 PCDH11X PAPPA ADAM12 RANBP9 SLC41A2 ZNF236 SPAST FOXP1 LIMS2 SIPA1L3 GPC3 CARF DNTTIP2 NCOR1 PTBP3 RUSC2 PLPP3 MAPK8 TTBK2 GON4L CPSF6 NRDC ETFA TCF12 ADAMTS6 RNF111 SELENOI ATXN7 HERC2 GLI3 DCAF6 CNST TMEM184B KRIT1 PHC3 PAPPA2 LARP1B

Column: supplementary_table_1.xlsx-DNP-Unnamed_3
Genes (13): ARHGEF26 ANK3 FMNL2 PRDM2 TERF2 ABCA10 UBAP2L NEK1 NCOA2 SCN7A APOOL UBE2Q2 MBOAT2

Column: supplementary_table_3.xlsx-CompEstrat-Unnamed_2
Genes (1019): F3 ZC3H4 TNFRSF21 CYP20A1 IGF2R PGM2 ZFP36 APOL6 SLC38A9 EMC8 MYH9 TMTC4 DACH1 STARD3NL CDIN1 ZNF551 MKNK2 CBX6 RTN2 CARD8 BTG3 H1-0 NRP1 TRIB1 RAB28 IL17RA SNAPC1 PLAGL2 CELF1 KIF1B RAB3C CLDND1 HYCC2 BBS10 CENPQ ABCF2 SGO1 CIAO2A CCNB1 PIGB PTP4A2 CDK16 KDSR ZC3HAV1 ZDHHC11 RPS4X IFT80 NLK MTPN POF1B ABHD4 BIRC3 SNX25 TMBIM6 SLC17A5 CCDC88C SLC4A1AP IDNK NIPA2 GATA6 ARHGEF9 LYPD5 ERCC1 ESPNL CHGB MYL12A PAQR8 ZNF614 REEP3 PCGF5 CMTM4 USP25 CDR2 DDOST AMDHD2 PBXIP1 NAA20 RAD21 PTGS2 KPNA1 ZNF217 PPP1R15B STAP2 SIK1 BCAP31 EEF2 UBLCP1 ITIH4 CREBRF RPL32 MSN SH3BP4 SLC4A2 BTN3A1 TGFBR2 MGMT FXR1 KRT8 IL17REL MTFR1 TNS3 FOXC1 EFNA3 ZNF850 FEN1 CD9 PPP1R16B STIM1 ZNF148 SESTD1 NUP43 DIP2C SIX4 TACC3 TTLL7 PEBP1 PFN1 RPN1 FSTL3 INSIG2 MDK WDR1 CRK TMEM116 THOC2 ZNF746 NAGPA MED8 PLEKHA3 ZDHHC9 ATP5MC3 RGMB NETO2 ASH1L DPY19L3 CYP1B1 PRKX GIGYF1 COL4A1 COX20 PUDP AQP11 RAB14 IRX2 GSE1 LMAN2 AGO1 THRA ZFP36L2 RNF213 OSBPL9 RLIM ZNF800 C1GALT1 EIF2S1 IER3IP1 RBM23 CTSC UBE3A PTP4A1 R3HDM4 SUZ12 CALM3 VASN RGS5 PHF3 RIMKLB PRKCB RIMOC1 CTNNB1 MMP2 RPGRIP1L HRAS NOLC1 CKB RMDN3 SOAT1 WBP11 ALG9 TNRC6C GADD45A SSR1 APPL2 CFL2 SELENON NDST1 MRPL17 AXL MINDY2 ATXN7L3 ANKRD1 CDCA7L STX7 RAP2C UBE2C ASAP2 PARP1 CHD7 PKM MGRN1 STX3 RORA VEZT RBM20 KLK10 RAPGEF1 TIPRL ZBTB34 NR3C1 PXK COMMD2 MED21 H2BC8 DCX PABPN1 AKIRIN1 MAFK JAG1 PAICS CDKN2B EXT1 PGRMC1 TWIST1 PRRG4 CD47 RPS6KA1 STXBP4 FGB TENT4A ARHGDIA TRAF7 CCDC32 AP1G1 SLAIN2 BCL7A CALU HNRNPA3 IL1RAP THRAP3 SF3B2 ATF7IP HPRT1 FGF2 SEMA4B IRF2BPL SPAST HK2 CCDC59 SMOX XPO6 XIAP ANKEF1 CIP2A CAMK4 CCDC88A CEP128 CENPF PDK1 SAMD11 GTPBP4 TMTC3 POFUT1 EOGT DCTN5 NFYA AGTPBP1 CFL1 GSC NEDD1 TBX19 PIP4P2 GREB1 MKLN1 NEK8 BCL2L2 USP1 FOXK1 EXO1 NSD2 RAN DUSP6 IFIT1 BCL2L11 AFF4 PAFAH2 MIDN CD164 GAN SLC35B4 KIAA1191 RC3H1 PTEN TNNI3 TNFSF13 AZI2 PTPN12 LHFPL2 RIMS3 YY1 TMCC1 RER1 CREBBP DCUN1D4 H2AC13 NUMB SET TNRC6A ATP6V0E1 NPPB FAM89A MAPK10 IPO7 STK38L H2AZ1 OSBPL8 PTBP1 BAK1 SRRM2 APPBP2 CPOX PROCR MR1 RASD1 KIF2C PRDX3 VLDLR CTNNA1 YWHAZ ZBTB18 PPP2CB MAT2B RRAGC CASP3 NUS1 TMEM74B COLGALT1 RAC1 NBEA SF1 KLHL7 SPCS3 KCTD20 ERP44 ZNF711 SLITRK4 PPCS SATB1 CDKN1B UTP15 GANAB PALS1 GPR157 SMARCAD1 DDIT4 EBPL FKBP1A SERPINH1 MET ATP6AP2 FANCA BAZ1A ZDHHC18 EMP1 TLK1 PLEKHB2 ANKRD46 PHC3 SERTAD2 DPYSL3 USP6NL FOXO1 METTL2A PHLDA1 NKX2-5 H2BC21 SCD NLGN3 PATJ CCDC14 PDZD8 MYO5A CAV1 NCDN CHAC1 SPATA2 ATXN1 EEA1 CDC25A NRXN1 PHAX KLHDC8B ITGA5 KMT2D FAH ARHGAP11A BACH1 ZNG1B PSMA1 CCND1 SARAF ARPP19 MZT2A RPGR IRF4 RRAGB NRBP1 MTFMT SAP30BP NFIC USP9X RPS23 CLU TFRC SLC35F5 PPP1R12C HSP90AB1 FAM162A RAB3B G2E3 WDR26 DST HOXA11 XRCC1 LYRM7 GPRC5A IQCE PHLPP1 TM9SF3 HOXB13 NACC1 NXT2 MYLIP CORO1C LMBR1 DNAH11 MORF4L2 MICA ELL2 ASXL2 EPB41L3 ZBED1 DOK6 EFHD2 ZNF571 GRPEL2 CHPF UXS1 USP31 SUB1 C3orf38 LOX NRIP1 ARL2BP DHX8 RHOT1 ELK4 PCDH7 TMSB4X TMED7 MAP1B MTDH NCOA7 CRABP2 SGPL1 ZNF689 PRKCA NCAM1 OGFOD1 SFT2D2 MAPKAPK2 MRE11 GLI1 COX8A TAF3 TNPO1 OXNAD1 RNF150 LONRF1 SMG1 CDC42 SKA2 SETD7 SERP1 CENPO CEP120 NTRK3 SEMA3C WWC1 PSME4 SSU72 CDC50A SENP1 ODF2 CEP70 BKGD EFTUD2 SESN1 NIN TGM2 REST ABCF1 LRP5 MYCBP GABRB2 DGKD HNRNPA2B1 MAL2 SOX11 VGLL4 HIF1A MBD2 MARCHF9 ZNF404 LIN7C XPR1 KLHL29 ARID5B TOB2 SYNJ2BP CYP2U1 ZFHX2 DDAH1 ACSL3 SCLY RACGAP1 NSFL1C LEPROTL1 GALM NSD3 HOXA9 DR1 ZNF480 EZH2 HOMER2 NLE1 SLC39A11 IFNAR2 PPP1R2 MAP2 TRIM71 PPM1A CCNT2 PNRC2 SLC7A6 DNMT3B TAOK1 NF2 IGF1R YTHDF1 SKI ACSL4 PEAK1 LCOR GOLGA4 ATP2B1 HNRNPA0 SPARC CCNE2 PPM1D PSIP1 TPRG1L NCKAP1 FAABTP NAT10 CLIC4 PPIA SLC25A42 ARHGEF10L FOS FNDC3A NMNAT2 ZBTB21 TMEM33 ZNF12 KHSRP RIDA TMEM130 RFWD3 DAZAP2 CDC42EP3 HSPA8 RLF MDM2 RAB6A REV3L PPP2R3C ZBTB8A TUBA1B E2F1 UBE2Q1 ZMAT3 YWHAH CD44 UBE2G1 ORMDL3 NUP58 NOTCH1 SOX4 HSP90AA1 STRBP TBC1D5 CEP44 FRS2 ADSS2 CRLF1 SEC23A RPL28 UBC REEP5 GATAD1 FOLR1 TENT2 AMMECR1 TNRC6B EIF2AK2 PTPMT1 MLEC RAPH1 SYT15 BCL11B TMX3 THSD4 SKIC3 ANXA6 PLEKHA1 SNX7 SP110 AHNAK ELAVL4 NUDT21 BMI1 MAPKAP1 CMPK1 BDH2 POC1B FHIT SIPA1L3 TUB EIF4G3 CMTM6 RAB10 KLF10 MID2 SNRPB LIMD2 EXOC6 TMEM106B CALM1 CEP19 BSN SPOP BRD2 SRRM1 LITAF RGS4 SON TMED4 KCNQ2 COL3A1 SOD2 SLC67A2 YWHAE RB1CC1 PTPN4 ENPP5 TNPO3 PPP1CC TXNIP BCL2 NUP210 PLEC CSNK2A1 OPA1 SPTLC1 CTDSP2 CARM1 CMAS VPS51 JPT1 SMAD7 ABCG2 USP10 IFI6 AKAP7 RPUSD4 SPRED1 DESI1 TSNAX UBE2D3 TRMT10A RCN2 YAP1 SAMD4A MAP7D1 TRA2B EP300 CD38 COG2 SGO2 RBM28 TUFM DCP2 NFKB1 TMTC1 ATG7 RAB3D GTF2A1 JAK2 ERO1A LSM12 IFT46 RASSF8 BCL10 TMEM25 ARL6IP1 GGCX TPD52 MYADM SMAD6 FBXO8 TMED8 SYNPO SLC38A2 JUN BCKDK MSH6 SLC9A1 ITGB1 GFPT1 CAPZA1 FAM3C EIF4A1 SLIT2 CEP57L1 DPY19L1 KCNJ6 PHF20L1 ARL5B CBX2 CDK6 SLC25A15 COL5A2 GNB1 PAFAH1B1 PLAG1 UNC13B SEC24C WWC2 MED10 SRSF3 ATMIN PHTF2 ACTB NR4A2 PDGFRB EFCAB14 GKAP1 IGFBP3 BATF2 VPS37D KHK CAB39 SLC7A11 SDC1 EBAG9 ZBTB38 CSTF2 LMNB2 KPNA4 HNRNPF CXADR MCL1 ABHD17C CXCR4 ZMYM2 PDCD4 NUP42 PURB PLXDC2 FBN1 DISP2 DDX5 CALM2 CPSF6 CRY2 MAZ PTGFRN LY6E TMED5 IGF2BP1 EYA1 COL10A1 SUCO LAMC1 ICMT SMO KAT6A FZD4 PSME3 CDKN1A ZNF623 PIK3IP1 ORC5 IL6ST CD274 NELFCD AGPAT5 BOD1L1 GNAS DUT CCNA2 DNAJC8 BTG2 VANGL2 ZNF24 SLC31A1 KRAS CLDN1 SLC35A3 KIAA0232 CREB3 DCAF7 EMC3 RPN2 RDH11 RPLP0 LPCAT1 B3GALNT1 PCMT1 ZFP91 TTC7B DNAJC2 SNAPIN NDEL1 METTL2B TPR HEY1 RHOQ BAZ2A MAP3K5 ADIPOR2 WEE1 UBE2I CDV3 CAPRIN1 PEG10 TUBB TM4SF1 USP46 TRIB3 VEGFA SNRPA1 SLC6A6 DOK7 SH3D19 ROCK2 DYRK1A UHMK1 EIF1AD ZNFX1 RBBP8 KANSL1L SLC25A6 EFNB2 DEF8 GATAD2B CRIM1 GDAP1 YIPF4 PTMS ERBB2 CNN3 INSIG1 GNG13 BMAL2 ALMS1 TCF12 ACVR2B PPIF IRGQ KATNAL1 SPAG9 AKAP11 SLC25A24 MNS1 HERPUD1 SPEN PDGFC MKRN1 RHOA APH1B NCEH1 TOB1 RLIG1 OTX1 TGFB2 PAFAH1B2 CELF2 ZNF367 PLEKHA8 SGMS2 STX6 ZEB1 JCAD HSPA4L KIAA0513 COL4A2 FYTTD1 MAP3K2 SYNGR2 PSMD4 UCHL3 PRDX1 GFM2 EIF4A3 PDIA6 ZC3H12C PRRT3 DNAJC15 BUB3 SHOC2 GPC5 TIMM17A SHB RAP1B KCNQ3 DPYSL2 NPTX1 MTA1 TRPC4AP ENAH SDCBP TMEM254 MYBL1 TMEM145 NECAP1 KCTD10 CDCP1 DLG4 MSI2 TSC22D2 STBD1 RBPJ CHPT1 ERRFI1 FRAT2 C1QBP IER2 MREG EMC10 TMEM170A ZNF431 CHD9 PSME1 TGFBR3 FKBP1B UGT8 ENOPH1 ESCO2 DRC4 AEBP2 C5orf24 TRPS1 ABL2 CLDN18 ABI2 TMEM245 ZNF207 PEX11B MOSMO SUPT16H SSR3 DGLUCY ZNF395 SNX17 NUFIP2 ADGRB2 CUL5 MAPK6 MYC CHSY1 ZNF382 CDCA4 PKIG MOSPD3 CKAP2 PSEN1 PRPF8 AHCYL1 RPL30 TNR LDHB SNPH ANKHD1-EIF4EBP3 EXTL3 CCN2 EIF4EBP2 UGCG KMT5A GNAI2 ZNF540 STAMBP PIK3CA SESN2 PMAIP1 ENTREP3 RYBP SYNCRIP MAP2K4 CRLF3 SS18 CCDC88B MRPS23 KCNN4 TOR1AIP2 CAMSAP2 NT5C2 PTPN1 ZNF134

Column: supplementary_table_3.xlsx-CompEstrat-Unnamed_4
Genes (17): HNRNPC DGCR8 TIAL1 U2AF2 FMR1 EWSR1 EIF4A3 TIA1 FUS HNRNPD IGF2BP2 LIN28A AGO2 AGO1 ZC3H7B SRSF1 IGF2BP1

Column: supplementary_table_3.xlsx-CompEstrat-Unnamed_7
Genes (251): TNR RAPH1 TUB THSD4 CAMSAP2 FOXC1 UBE2I IER2 FXR1 UBC ROCK2 MMP2 CDKN1A TUFM SNX17 NLGN3 AHNAK SYNPO EMC10 NKX2-5 MKLN1 XRCC1 TMED4 KRAS PSMD4 GGCX PLEC ARHGEF10L LMBR1 MLEC GABRB2 PPM1D YY1 TTLL7 RPS6KA1 SOX11 SERPINH1 ZNF382 PPIA DNAJC15 NUP43 OSBPL8 ZNF395 ZNF24 SELENON RIMKLB NF2 ZNF551 XIAP MYADM KHSRP SAP30BP CBX2 NACC1 DEF8 PTEN MZT2A BCAP31 TMCC1 PHAX ACTB SRRM1 MSN ADSS2 EEF2 PCDH7 EIF4A1 TSC22D2 MRPS23 PSME3 ERBB2 SKI SLC31A1 CCDC14 ARHGEF9 GANAB XPO6 MED10 YWHAE VPS51 LONRF1 HSPA4L TNRC6B AGO1 PRKCB SPAST APOL6 SMOX SLC25A6 NR4A2 SMAD7 OSBPL9 ADGRB2 BRD2 MICA GLI1 ZBTB18 KAT6A ICMT DACH1 IGF1R CRIM1 ENAH BTN3A1 SIK1 ARPP19 GPC5 PTBP1 TPD52 RER1 RAB3C SOX4 MCL1 MDK SSR1 PPP1R16B ATMIN ABCF1 MGRN1 SEMA4B SPEN SLC9A1 TRAF7 R3HDM4 EZH2 TWIST1 IRF2BPL C5orf24 SNX7 EIF1AD PTMS SMO HSP90AB1 KCNQ3 SLC17A5 UBE2Q1 TUBA1B ZFP36 NRXN1 CARM1 RAD21 KATNAL1 STIM1 TUBB ZNF134 NUP210 TIPRL IRGQ HOXA9 RFWD3 SFT2D2 HNRNPA3 TNFRSF21 RPL32 EP300 TMTC1 CAMK4 PLEKHA1 NRP1 PPP1CC ASH1L CALM3 NMNAT2 NUFIP2 MYC BAZ2A MKNK2 TRPC4AP SLITRK4 MSH6 DPY19L3 MID2 NIPA2 LY6E SCD CHAC1 ZDHHC18 MYO5A STXBP4 NCDN ZBED1 TMSB4X CFL1 SOD2 ESCO2 STX7 HIF1A TRIB3 UGT8 TACC3 RLIM DYRK1A KMT2D MAP2 MAPK10 KCNJ6 IFNAR2 ARL6IP1 MGMT SLC4A2 NLK ZNF850 PLXDC2 ANKHD1-EIF4EBP3 MIDN PSME1 KIF1B FOS NSD2 MYH9 SRRM2 TM4SF1 FHIT PEAK1 MYCBP FOXO1 IGF2R RGS5 RGS4 BCKDK CCND1 JCAD TGFBR2 SPRED1 SGO1 LCOR PFN1 PPP1R15B BTG2 HOXA11 SOAT1 SYNGR2 RPL28 GIGYF1 SATB1 YWHAZ DOK6 SF3B2 PEG10 GNB1 TMEM130 MAP7D1 HYCC2 TOB2 GPRC5A CDCP1 ZC3H4 ATXN7L3 LYRM7 ZEB1 CTNNA1

Column: supplementary_table_3.xlsx-CompEstrat-Unnamed_9
Genes (16): EIF4A3 HNRNPD FMR1 DGCR8 LIN28A AGO2 HNRNPC TIA1 AGO1 EWSR1 ZC3H7B IGF2BP1 TIAL1 IGF2BP2 SRSF1 FUS

Column: supplementary_table_3.xlsx-CompEstrat-Unnamed_12
Genes (864): RBM20 PLEKHA3 ASAP2 MORF4L2 ELAVL4 MCL1 DRC4 PLEKHA1 GRPEL2 GREB1 PLAG1 ZMAT3 NPTX1 ZBTB34 SYNCRIP CCDC32 UBE3A PPCS LMAN2 ZNF623 RBPJ YAP1 ZNF571 NT5C2 PTPN12 CCDC88C ZC3H12C SATB1 COX8A PHAX STAP2 EMC3 LIN7C TRPS1 SNRPB OTX1 DNAH11 PEAK1 ITGB1 SNAPIN CLDN1 KLHL7 TMED5 FXR1 MOSPD3 LAMC1 MAPKAPK2 IQCE CAV1 TMED8 RHOT1 CORO1C AKIRIN1 CLDN18 GNAS INSIG1 PPP2R3C CAB39 PRDX3 MAFK CXCR4 GSC RBM23 TGM2 PPP1R2 IER3IP1 F3 RNF213 SLC25A42 DOK7 CCNA2 CDCA4 E2F1 PPM1A PRKX NDST1 ARL2BP RAB14 TMSB4X PTPMT1 RAPGEF1 DPYSL2 SMG1 KIF2C GPC5 CXADR SLC35A3 KLHDC8B SNX25 SKI GTF2A1 UBE2G1 TMEM145 THRA RACGAP1 CDKN1A KDSR PNRC2 SGMS2 SEC23A DCX IRX2 RIDA KIAA0513 NPPB RPS23 CASP3 SP110 DGKD ZNF367 SERP1 ZNF614 TOR1AIP2 MTPN PIGB ZNF207 SLC4A1AP ZNF540 JUN HERPUD1 GOLGA4 RC3H1 CDKN1B MBD2 FOS NR4A2 CRY2 ARL6IP1 SIPA1L3 YWHAZ LMNB2 TMEM170A AKAP7 NIPA2 TRIM71 PRDX1 NCKAP1 UXS1 USP46 TIMM17A KANSL1L JAK2 UBE2D3 CPSF6 CTDSP2 TMBIM6 SUB1 ZNF148 DAZAP2 RPUSD4 PPP2CB SLC6A6 JAG1 TNPO1 SESTD1 ZNF217 EMC8 FGF2 H1-0 AGPAT5 H2AC13 PSME4 CENPQ PARP1 FOXK1 CALM2 CCNB1 INSIG2 TENT4A ELK4 SAMD4A CHSY1 CCDC88A LIMD2 PHC3 DISP2 CEP120 BIRC3 COLGALT1 FAH DPY19L1 DACH1 SMAD7 MGMT RPN2 OGFOD1 PKIG PDIA6 SH3D19 HYCC2 BCL2 CYP2U1 AEBP2 JPT1 TMEM116 SRSF3 TOB1 CIAO2A SARAF AZI2 DDOST SMARCAD1 MTFR1 SDCBP PHF3 SEMA3C MYC LSM12 RCN2 KLF10 XPR1 SF1 PMAIP1 SGO1 VGLL4 TMEM74B ZFP36L2 KPNA1 PHLDA1 ZNF12 ZNF800 C1GALT1 UBE2Q1 KCNQ2 EBAG9 SERPINH1 EBPL PXK CBX6 ACTB NOLC1 NOTCH1 PIK3CA SLC25A24 PTP4A1 NUP43 ERCC1 ATP6AP2 REEP5 BATF2 CCDC14 EEF2 VASN RPS4X NSD3 RHOQ COL10A1 NCEH1 TNFSF13 UHMK1 AFF4 RBBP8 RIMOC1 PTPN4 ZFP36 SOX4 PAFAH1B2 CCDC59 CMPK1 IL17RA GFPT1 ATP5MC3 SSR3 RYBP COL3A1 ERP44 PUDP DCTN5 ITGA5 EXT1 NFYA PAFAH2 SNPH CNN3 DNMT3B IRF4 RRAGB SNAPC1 PLEKHA8 LDHB MYH9 CHD7 RAP2C PEBP1 SPRED1 GKAP1 SPCS3 AHNAK COL4A2 CD44 VLDLR METTL2B OPA1 PRRG4 PTGS2 EEA1 ZNF395 STAMBP SLC39A11 RAP1B DGLUCY KATNAL1 NAT10 SUZ12 PHF20L1 PEX11B NDEL1 CDC42 FAABTP ENTREP3 HRAS ZBED1 COX20 FBN1 AMDHD2 ZDHHC18 ZDHHC11 RASSF8 ZFHX2 THOC2 DNAJC8 NRIP1 NETO2 CELF2 NCOA7 EXO1 G2E3 MAP1B YY1 CHPF NFKB1 DPY19L3 RLF NAGPA ENOPH1 CALM1 TMEM254 IPO7 RAB6A MAP3K2 HIF1A SRRM2 THRAP3 FAM162A SPAG9 VANGL2 NECAP1 PTP4A2 MYLIP ADSS2 RPGRIP1L CD274 MYBL1 EXTL3 TRA2B RRAGC EIF4A3 RPS6KA1 AGTPBP1 DST ABCF2 MMP2 MRPL17 VPS37D CDK16 DDX5 TBC1D5 GNAI2 IL17REL CHGB UCHL3 CENPF MED8 SLAIN2 GADD45A CEP44 H2AZ1 BMAL2 ABHD4 HOXA11 CDC25A EXOC6 RAN MTDH MARCHF9 SCLY MNS1 SAMD11 CDC42EP3 RTN2 MRE11 EFCAB14 MDM2 EZH2 CIP2A DPYSL3 GDAP1 DUT ANKEF1 ABHD17C STX6 ZNF711 TMTC4 PDZD8 SETD7 WBP11 BMI1 LPCAT1 ROCK2 EMP1 DLG4 COMMD2 SH3BP4 ZEB1 SS18 FRAT2 NRP1 GALM CAPRIN1 KLK10 RPGR POFUT1 REEP3 BKGD H2BC21 ZBTB21 NTRK3 PSIP1 EYA1 PAQR8 PPIF ZFP91 GPR157 EFNB2 WEE1 NUDT21 REV3L HOMER2 SLC7A11 CEP19 LHFPL2 CALU SNRPA1 TNRC6B CLDND1 ZBTB18 SLC67A2 COL4A1 TNS3 RAB3D TLK1 TGFB2 EFTUD2 FAM3C CD38 TNNI3 GNG13 CMAS MET AP1G1 NRBP1 DESI1 CTSC CREBRF ZNF431 ARID5B MINDY2 SIX4 IGFBP3 STARD3NL RLIM TNFRSF21 CCND1 EIF2S1 ENAH RHOA MKRN1 UBLCP1 KHK PGRMC1 ACVR2B MED21 HK2 CTNNA1 HNRNPA0 OSBPL8 NR3C1 PPP1R15B DUSP6 DCP2 SCD EPB41L3 LCOR PTPN1 EMC10 PPP1R12C CLIC4 WWC2 PDK1 SGO2 ITIH4 PCMT1 MRPS23 CRLF1 SDC1 CEP57L1 ADIPOR2 GTPBP4 PDGFRB TGFBR3 KCNN4 FGB CDKN2B ELL2 ACSL4 CRIM1 PALS1 NIN YWHAH GIGYF1 NUS1 SHB WDR26 OXNAD1 USP25 MSN BUB3 FEN1 CENPO SKIC3 SHOC2 PTEN DNAJC2 PSEN1 FZD4 CREB3 COL5A2 TFRC ZNF850 PABPN1 PDCD4 NELFCD SESN2 NEDD1 USP1 SEC24C ZNF689 RASD1 TRAF7 ERBB2 RDH11 AXL METTL2A TSC22D2 SMAD6 RAB10 FANCA RBM28 TMTC3 SPARC HSPA4L KRT8 ATF7IP CLU STIM1 CMTM6 RORA ORC5 MTFMT CRLF3 YIPF4 SLIT2 NSFL1C PSMA1 ALG9 MAT2B ZBTB8A PAICS MAP2K4 TAOK1 MAP3K5 EFNA3 BOD1L1 PAFAH1B1 AHCYL1 TMED7 USP9X KRAS POF1B IGF1R PGM2 TNPO3 CSTF2 SYNJ2BP STRBP XIAP DHX8 YWHAE NUMB SLC38A2 KHSRP RPLP0 ARL5B TNRC6C PHTF2 ATP6V0E1 ASXL2 CTNNB1 TRIB1 TCF12 MAL2 C3orf38 ACSL3 FBXO8 KCTD10 PATJ RPL32 TMX3 BBS10 IFI6 SGPL1 WWC1 USP6NL RLIG1 DIP2C FRS2 KCTD20 RGMB ESPNL UNC13B ZNFX1 PROCR CDIN1 CELF1 BDH2 TENT2 ZNF746 PTGFRN KMT5A LONRF1 MIDN ERRFI1 HOXB13 PHLPP1 PEG10 CDC50A CMTM4 UTP15 SUCO CREBBP CEP128 ZNF480 USP31 LOX IL1RAP ANXA6 FNDC3A ZBTB38 MOSMO NUP58 UBE2C PRPF8 CEP70 APPBP2 PLAGL2 IFT46 TBX19 BAK1 MAPK6 CCNE2 SLC4A2 SLC35F5 PLEKHB2 RAC1 DCUN1D4 ZNG1B NAA20 PBXIP1 CSNK2A1 CCDC88B CYP1B1 DDAH1 TMEM245 SPOP BAZ1A IFT80 SPATA2 APPL2 MYL12A SERTAD2 SMO NCAM1 EIF4G3 STX3 GATA6 EFHD2 NXT2 GFM2 DDIT4 RAB28 DR1 WDR1 BACH1 SSU72 EIF4A1 FSTL3 PKM MAPKAP1 FYTTD1 FHIT BCL11B SYT15 PRRT3 TRMT10A RNF150 CKB ALMS1 TPRG1L ABL2 MAZ COG2 CDCA7L REST PCDH7 DCAF7 CYP20A1 VEGFA SENP1 KLHL29 PRKCA CD9 BCL7A YTHDF1 TMEM33 HNRNPA2B1 TXNIP EIF4EBP2 LITAF ENPP5 CFL2 SKA2 FAM89A NBEA LRP5 FKBP1A HPRT1 UGCG RMDN3 HSP90AA1 RB1CC1 SESN1 CAPZA1 UBC LYPD5 ARPP19 CCN2 H2BC8 BRD2 BCL10 NFIC VEZT CDR2 AQP11 SLC7A6 SLC35B4 SFT2D2 CD47 BTG3 CDK6 RAB3B KIAA0232 RIMS3 ABI2 POC1B PIK3IP1 TPD52 MTA1 ZC3HAV1 HEY1 BCL2L2 CRABP2 CUL5 NEK8 ABCG2 PPM1D STK38L CARD8 TAF3 CPOX SUPT16H BCL2L11 EIF2AK2 EOGT USP10 ORMDL3 CRK MLEC PDGFC SLC38A9 TMEM106B AMMECR1 CHD9 SON ANKRD46 KIAA1191 GATAD2B PURB ERO1A IGF2BP1 B3GALNT1 MSI2 SLC25A15 AGO1 ANKRD1 ZNF404 TTC7B TMEM25 MR1 RPN1 TPR ODF2 CKAP2 KPNA4 ZMYM2 IFIT1 MREG TSNAX C1QBP GATAD1 APH1B BTG2 HSPA8 CHPT1 NLE1 ATXN1 ARHGDIA TNRC6A ZDHHC9 ATG7 RPL30 GSE1 AKAP11 STBD1 CDV3 NUP42 CCNT2 IDNK BSN LEPROTL1 SOD2 PIP4P2 PCGF5 FOLR1 ATP2B1 SPTLC1 ARHGAP11A TM9SF3 FKBP1B CD164 IL6ST GAN SET HNRNPF NUFIP2

Column: supplementary_table_3.xlsx-CompEstrat-Unnamed_17
Genes (41): MAFK COLGALT1 DDOST PELP1 AZIN1 ABCF2 ARL1 GNAS ZNF678 FOXK1 GFPT1 ZC3H12C ACTN4 TSKU PRPF8 PPM1A GAN SPEN DPH5 NEK8 PPP1R12C AFF4 GGPS1 MYO5A MOB3A ABI2 ERCC1 BCL11B SYNJ2BP CMTM6 THOC2 SRRM2 GRK2 GATAD2B HIC2 PDZD8 ATP2B1 ENTREP3 GSK3B SPSB1 PKM

Column: supplementary_table_3.xlsx-CompEstrat-Unnamed_22
Genes (820): DPY19L3 ESPNL MDM2 PSME1 STRBP MORF4L2 LSM12 FAM89A SERTAD2 BRMS1L CASP3 PRKCA DCTN5 BMAL2 ACBD5 EXO1 HK2 TUBAL3 SECISBP2 TWF1 BKGD B3GALNT1 COPA AEBP2 TLCD5 UGCG CHPF PEDS1-UBE2V1 PCMTD2 UXS1 UGT8 IFT80 IGF1R MLEC ADIPOR2 NCKAP1 UBE2W RABGAP1L ZBTB8A KDSR TNFRSF21 TAOK1 KPNA4 CREB3L2 HSPA1B MAN1A2 TMEM170A SLITRK4 PTGS2 RAB14 HIF1A IFI6 PCDHGA10 EBPL TGM2 RLF CHGB ANKRD46 UGT2B17 AQP11 ARL2BP TMEM59 TBC1D5 CRABP2 DUSP6 UBLCP1 AHCYL1 VPS51 CLDN1 PARP1 TWSG1 TRPS1 SPRED1 MYBL1 AFF1 GATA6 SLC35B4 LRP5 CIP2A SLC4A2 CRIM1 TMTC3 FAM209A TMED8 NAGPA MRFAP1 SCD TTC7B MBD2 SLC2A14 IQCE TMX3 SAMD4A RHOA AGTPBP1 HGS TXNIP CDIN1 YES1 JAK2 DPY19L4 SESN1 RLIG1 SLC6A6 SUCO AXL METTL2B PUM1 CREB3 THRAP3 ENAH MORF4L1 OPA1 JAG1 PBXIP1 SMAD7 PEX11B METTL2A MANBAL PEG10 MREG PLEKHA3 TNS3 HSP90AA1 INCENP TMEM74B CHPT1 SET RFWD3 FKBP1B CEP57L1 TRIM36 CD9 TMTC4 CNN3 PPCS RORA FAM3C UBN2 EIF2AK2 NIN DAZAP2 JPT1 ASAP2 XIAP NUDT21 CNIH4 CREBRF IRF2BP1 DICER1 RTN2 SEMA3C LIMD2 NT5C2 KHSRP CMAS ANKHD1-EIF4EBP3 LYPD5 ERP44 ZNF746 PCDHGA2 LPCAT1 FYRD1 DISP2 NRBP1 AMMECR1 SGO1 ARL6IP6 MAL2 RAPGEF1 FAH ARHGAP35 BCL2 KLHDC10 SIGLEC10 BCL7B RNF170 SDC1 ABCC9 WDR1 ARF3 SCAMP1 C4BPB EVI2B TMEM25 TENT2 FBXO8 PPIF HNRNPA3 RPGRIP1L POLQ PPP1R2 C1QBP IFT38 CDCA7L RBBP8 BSN ZNF529 ARL10 KLHL15 SAP30BP CDKN2B DAG1 GOLGA5 ENTPD1 SPPL2A CCDC59 STK38L TUFM BBS10 GDAP1 PKM SP110 WWC1 NAP1L2 GATAD1 TSLIG3A DR1 CKAP2 OGFOD1 ARL6IP1 STOX2 DESI1 ARF4 FNDC3A YAP1 CYP20A1 FSTL3 NAT10 POF1B ZC3HAV1 CLOCK BAZ2A BDH2 FLVCR1 PIK3IP1 CARD8 CDC6 MRGPRX1 CAB39 BIRC3 SKP2 VASN RPUSD4 JCAD TGFB2 SLC7A11 SERP1 SKA2 LDHB PSIP1 UBE3A TERT PAFAH2 PIP4P2 CTSC FXR1 TNPO3 BOD1 ARL14EP TMEM106B GOLGA1 TSEN34 KCTD12 THRA NEFH PTPMT1 MMD ZFP91 TNFSF13 SPOP DTD1 OSBP CRH STAP2 RAPH1 MOSPD3 C2 NR2F6 ARHGAP12 SLC4A1AP NCOA7 TMEM254 TFRC POLR3F HEY1 ZNF540 BLOC1S6 SLC25A42 PPM1D HOMER2 CRY2 SYT15 BMAL1 PMAIP1 PPIA CLIC4 EBAG9 CLU ARHGAP11A MAZ XPR1 PTPRJ CXADR CDR2 ERBB2 RPN1 COX20 SGK1 SGO2 PGM2 ETNK2 SNPH ATXN7L3 HSBP1 NUFIP2 APLP2 SLC35A3 POC1B GNB1 KLHL7 PAQR8 CEP19 AHNAK TNPO1 SPEN ACSL4 ZNF571 WWC2 ABI2 SKI KCND3 HYCC2 MAP1B ARHGEF10L RRAGC GPC5 PPP1R15B PRDX3 SEC23A VEZT YWHAZ SETD7 TRPC4AP FBXO3 RPGR BTG1 SIK2 PPIL4 IRAK1 VSIG1 USP25 AGTR2 KLK10 CORO1C IPMK TAB2 SNAPC1 APPL2 MR1 PDGFC IFIT1 FZD4 USP46 TASOR2 HECTD1 INPP5A ACTB SLC7A6 ABHD4 FOLR1 RIMKLB CLEC4D MNS1 MRPS27 NXT2 F3 RCN2 PHAF1 PCGF5 ZFP36L2 MTPN TMEM145 SEC24C MTHFD2 ZMYND8 RAB3B TNIP3 CYP1B1 AP1G1 TMEM245 TAF3 ATP2A2 KIF5B RRAGB TET3 MALT1 ARHGDIA STC2 RAB3D GREB1 TMBIM6 BTG2 KCNQ2 EFHD2 SLC37A3 RDH11 RBPJ SUZ12 TMCC1 TCF12 IL1RAP SYNGR2 REEP3 RGS5 KCTD10 SGMS2 CDCA4 EEF2 SIPA1L3 DGKD EEIG1 KRAS PEBP1 AZI2 EXOC6 CELF2 ZNF701 GOLGA4 TRIM37 CDC42 GNG13 COG2 DPY19L1 LITAF EXT1 RAC1 ARK2N HSP90AB1 AASDHPPT KHK EIF4EBP2 PSMD4 BCL2L11 CRLF3 KRT8 CSTF2 HSPA4L PSME4 MTUS1 EEA1 CFL1 TFG CEP44 TPR GANAB SRSF11 NUP58 USP10 DOCK10 SIK1 DACH1 RBM20 C1GALT1 SUPT16H CHSY1 CMTM4 PHLPP1 BCL10 AKAP7 MTCH1 CCND1 MINDY2 SMG1 ZNF236 STX6 EFNB2 SECISBP2L PCDHB14 LGR5 CNOT6 GRPEL2 FYCO1 ACSL3 ELAVL4 PTPN12 DOK7 ODF2 BTN3A1 SMO TMSB4X EFTUD2 FXN TNNI3 APH1B SYNCRIP PRDX1 UNC13B DIP2C PTEN RRM2B TIPARP PRRT3 FAM177A1 ITGB1 TAS2R7 ACBD3 NR4A2 GFM2 VGLL4 TPD52 ATG7 TSPYL1 RTL8C CALU ENOPH1 PITPNC1 DCUN1D3 NTRK3 ENTR1 MCFD2 ZNG1B KCNN4 IFT46 RIPOR1 GIGYF1 CCDC88A CCDC6 LMAN2 PAFAH1B1 MYB RAB6A BTG3 CDKN1A HMGA1 DCTN4 PPP2R3C RAB10 MROH7 ZDHHC11 TSC22D2 IGFBP3 STRN3 LY6E ELL2 CLTA NSD3 NOLC1 STXBP4 PHTF2 GPC4 GALM SCLY AFF4 TIMM17A UBE2I SPAG9 GSE1 NETO2 CTDSP2 PALS1 PROCR HOXA13 MAT2B MRE11 MMGT1 TUBB PNO1 CUL5 KLHDC8B DCAF7 TBX19 NUMB RAB28 OSBPL8 DRC4 NECAP1 SLC17A5 MKNK2 IL17RA GTPBP4 ASXL2 KIAA1191 ZNF24 ADGRB2 TNRC6B SNX25 EPM2AIP1 CDKN1B AKIRIN2 PHF20L1 EDEM3 PROM1 CENPF DPYSL3 IP6K1 MTDH ABCF2 KMT2D MYH9 TPSG1 KMT5A KMT2A NELFCD DUT GKAP1 TRMT10A NCAM1 DGLUCY NDST1 PTP4A2 MESP2 FKBP1A DNAJC8 SYPL1 SLC39A11 ZNF614 CCN2 PIM1 ZNF850 VPS37D PFN1 C5orf24 ADSS2 ZFHX2 RAP2C TGFBR1 MGMT RBFOX2 CA5B ATP6V0E1 SH2D1A TPRG1L RIDA EZH2 MYC NDEL1 ALAD NAA20 CTNNB1 C9orf72 FHIT CHD7 AGPAT5 GSC RBM27 MID2 NR2C1 HOXA9 LONRF1 TACC3 ARL5B MKLN1 LHFPL2 PSMB5 BATF2 GLI1 SPTLC1 PPP2R5E RGL2 GPR157 UCHL3 USP1 FAM222B XPO6 SLC25A15 APPBP2 NSD2 CIAO2A RB1CC1 DNMT3B ELK4 CELF1 BACH1 ROCK2 IDNK AHCYL2 PUDP SLC35F5 SPMIP4 CD274 PHF3 RASD1 DNAJC2 BOD1L1 ZCCHC14 RIMS3 ZNF404 CEP128 MAPKAP1 CALM2 SNX7 RICTOR PLAGL2 ABHD17C INSIG2 RPE KIAA0232 MED8 DEF8 ZNF608 BMP8A RER1 LMNB2 BAZ1A SIX4 AKIRIN1 GNAS NUS1 LCOR PDK1 LEPROTL1 FZD7 EMC3 NPPB NSFL1C ZFP36 PIGB OXNAD1 ITGAV SMAD6 USP31 SENP1 CPOX TSPAN6 GNAQ FYTTD1 RHOQ EIF4G3 FOXO1 DNAJB4 SNRPA1 CFL2 CCNT2 RASSF8 PPFIA1 TOR1AIP2 MSH6 HOXB13 CEP70 ARL15 DCUN1D4 KRTAP4-5 ANKRD1 RBM28 KLF10 DLG4 STX3 COPG1 CRLF1 IGF2R SUB1 WASL MAP2K4 TNKS TMED7 ANXA6 RREB1 ABCG2 ITGA5 SRRM1 SF3B2 BUB3 ALG9 FEN1 ZDHHC9 DNAH11 ZNF480 SH3D19 CALCOCO2 DYRK1A ZNF217 POFUT1 SFT2D2 ZNF644 CCDC88B NLE1 PSMD12 H4C4 EIF2S1 SYT4 OTX1 PSME3 CCDC32 AKT1S1 ACSL1 DNAJB9 CPNE3 C11orf16 CYP2U1 FSTL1 ALMS1 PRKX SAMD11 MBD6 CCNJ ITIH4 MKRN1 PPP2R2C VEGFA GPD1L EMP1 PHLDA1 MZT2A RPN2 ZBTB38 TUBA1B KIAA0513 REST USP6NL HERPUD1 RAB5B ZBED1 BAK1 AGBL2 SH3BP4 PTPN1 RMDN3 TMED5 NKX2-5

Column: supplementary_table_3.xlsx-CompEstrat-Unnamed_24
Genes (6): LIN28A AGO2 SRSF1 FUS PTBP1 EIF4A3

Column: supplementary_table_3.xlsx-CompEstrat-Unnamed_27
Genes (10): NTRK3 YAP1 FSTL1 BCL2 ARHGAP35 MYB BCL2L2 BAZ2A ZBTB4 FGB

Column: supplementary_table_3.xlsx-CompEstrat-Unnamed_29
Genes (5): FUS PTBP1 IGF2BP1 IGF2BP3 EIF4A3

Column: supplementary_table_7.xlsx-RetDiab_Reactome_results-Unnamed_6
Genes (6): YAP1 FGB BCL2 NTRK3 FSTL1 ARHGAP35
